Paper: PMC6912200
Gene lists read by software from the paper's tables and supplementary files (Rummagene). Names were converted to human gene symbols, whatever the organism studied; row order is not kept.

Column: cells-08-01374.nxml--Cluster_Differentiation_Transcript
Caption: **Table 1**  Relative expression (in percent) of cluster differentiation (CD) obtained by depletion method in PRE and POST run CPCsCD105CD73CD3CD14CD19CD45CD34
Genes (5): CD14, CD34, CD19, NT5E, PTPRC
